Paper: PMC10723593
Gene lists read by software from the paper's tables and supplementary files (Rummagene). Names were converted to human gene symbols, whatever the organism studied; row order is not kept.

Column: jir-16-6055.nxml--Parameter
Caption: evaluated cytokines are potentially useful biomarkers for differentiating COVID-19 patients with different disease severity (**Table 5**)  Area Under the Curve (AUC) for the Analyzed Cytokines for Differentiating COVID-19 Patients with Different MEWS ScoresIL-1alphaIL-1betaIL-1raIL-2RalphaIL-4IL-6IL-8IL-9IL-10IL-12 (p70)IL-12 (p40)IL-16IL-17IL-18TNF-alphaTNF-beta
Genes (9): IL10 IL17A IL18 IL1RN IL4 IL6 IL9 LTA TNF
